Paper: PMC10025971 (part 12 of 16)
Source: Rummagene, which extracts columns of genes from supplementary tables. Genes are given as human symbols even where the study used another organism, and not in the table's order.

Column: mmc16.xlsx-KICH-Var2
Caption: Table S15. DNA methylation changes of mRNA in the high CPI group across TCGA 33 cancer types, related to Figure 5
Genes (1818): AADACL3 AADACL4 AAMP ABAT ABCA12 ABCB6 ABCD3 ABCF3 ABCG1 ABCG2 ABI2 ACAN ACBD7 ACP7 ACSM1 ACSS1 ACSS2 ACTBL2 ACTR3B ACTR8 ADA ADAM11 ADAMTS16 ADAMTSL1 ADAT1 ADCY3 ADCY4 ADD2 ADGRB3 ADGRE3 ADGRF4 ADH1B ADIPOQ ADK AEBP2 AFF3 AFMID AGAP1 AGXT AHCTF1 AHCYL1 AHI1 AHSG AHSP AJAP1 AK8 AKAP3 AKR1B15 AKR1D1 ALDH1L2 ALDOC ALKAL2 ALLC ALOX15 ALPG ALPK3 ALPL ALS2 ALS2CL ALX4 AMIGO2 AMTN ANK1 ANKRD22 ANKRD29 ANKRD34A ANKZF1 ANXA3 ANXA8L1 AP1S3 AP5Z1 APBB1IP API5 APLNR APOA1 APOA4 APOA5 APOL6 AQP10 AQP12A AQP12B AQP9 ARF5 ARHGAP24 ARHGAP31 ARHGAP42 ARHGEF12 ARHGEF7 ARIH2 ARL10 ARMC10 ARSB ASGR2 ATF1 ATG3 ATG9A ATG9B ATP10B ATP13A4 ATP13A5 ATP1A2 ATP2A3 ATP5PO ATP6V0A1 ATP6V0D2 ATP6V1E2 ATP6V1G3 ATP8A1 ATRN AWAT2 AXIN2 B4GALT2 B4GALT4 BACE1 BAIAP2 BAK1 BANP BARD1 BBS1 BBS10 BCAS3 BCKDHB BCL10 BCL2 BCL7B BDKRB1 BECN1 BET1 BEX1 BHLHE23 BICD2 BICDL2 BIRC2 BLOC1S2 BLZF1 BMP10 BMP15 BOLA2 BOLL BPIFB2 BPIFB3 BRD7 BRDT BRICD5 BRINP2 BRINP3 BRME1 BTBD18 BTBD19 BTG1 BTNL9 BUB1 C10orf105 C10orf88 C11orf86 C14orf180 C16orf54 C16orf78 C19orf18 C1QB C1QL2 C1QTNF12 C1S C1orf141 C1orf159 C1orf54 C20orf141 C22orf31 C2CD4A C2orf78 C4BPB C5orf52 C6orf52 C8A C8orf74 CA10 CA4 CACNA1C CACNA2D1 CACNA2D4 CACNB4 CAD CADPS CAGE1 CALHM5 CALHM6 CALR CALY CAMK4 CAMKK1 CAMTA1 CAPN12 CAPN14 CAPZA3 CARD14 CARD16 CARD18 CARMIL2 CASP2 CASP4 CASTOR1 CBS CCDC12 CCDC136 CCDC141 CCDC15 CCDC167 CCDC170 CCDC197 CCDC30 CCDC51 CCDC60 CCDC66 CCDC81 CCDC88C CCDC89 CCDC9B CCER1 CCL24 CCL4 CCL5 CCL7 CCL8 CCR4 CCR6 CCRL2 CD177 CD180 CD1B CD1D CD47 CD48 CD5 CD7 CD79A CD86 CD96 CDADC1 CDC42EP5 CDC42SE2 CDH17 CDH20 CDH8 CDK17 CDK3 CDKN3 CDO1 CDX2 CEBPB CEBPE CELA1 CELF4 CELSR1 CENPO CENPU CEP126 CEP192 CERCAM CES3 CES5A CFAP100 CFAP107 CFAP20DC CFAP418 CFAP97 CFC1B CHAC1 CHCHD2 CHFR CHI3L2 CHMP4C CHN1 CHRM5 CHRNA3 CHST14 CHURC1 CIB1 CIBAR2 CISD2 CKAP5 CLASP1 CLC CLCA2 CLCN1 CLCN6 CLDN3 CLDN6 CLEC12B CLEC1B CLEC2L CLEC7A CLK4 CLN5 CLN6 CLNS1A CLSTN1 CLSTN2 CMKLR1 CNKSR1 CNR1 COA4 COBLL1 COL13A1 COL26A1 COL4A3 COL7A1 COMMD10 COPS7B COX19 COX6B1 COX8A CPA2 CPA3 CPEB1 CPO CPT2 CR1L CRCT1 CRHBP CRTC3 CSF1R CSF2 CSF3R CSK CSMD3 CSNK2A1 CST11 CST2 CST8 CT45A1 CTAG2 CTC1 CTSL CTTNBP2NL CTU2 CUL5 CYBA CYP2A7 CYP2B6 CYP2F1 CYP39A1 CYRIB CYSRT1 DAZAP2 DBX1 DCD DCHS2 DCLK3 DCLRE1A DCUN1D2 DDX10 DDX25 DDX59 DEFA1B DEFB105B DEFB106B DEFB129 DEFB134 DEFB135 DEGS1 DENND11 DENND2D DEPDC5 DERL1 DGKQ DHRS11 DIABLO DIMT1 DIP2C DKK1 DKK2 DKK3 DLGAP2 DLL1 DMC1 DNAAF11 DNAH17 DNAJC9 DNER DOCK10 DPEP2 DPH2 DPP6 DPYSL5 DR1 DSCAML1 DSE DSG1 DTHD1 DUOX1 DUSP1 DUSP15 DUSP23 DUSP26 DUSP28 DUSP29 DUSP7 DUT DYNAP DYNLT2 DZANK1 ECPAS EDARADD EDN2 EDNRA EDRF1 EFCC1 EFR3A EHHADH EID2 EIF1AY EIF2B2 EIF2S2 EIF4B EIF4G3 EIF5AL1 ELAPOR2 ELFN1 ELP5 EMCN EMID1 EMILIN3 EMP1 EMX2 EN1 ENPP5 ENPP7 ENTREP2 EPB41L5 EPB42 EPPK1 EPS8L3 EPX ERICH4 ERMAP ERMARD ESF1 ETFB ETFBKMT ETFDH ETV6 EXO1 EXO5 EXOC1 EXOC6 EXOSC2 EXTL1 EYA2 F10 F11 FABP4 FABP6 FABP9 FADS2 FAM117B FAM216B FAM25A FAM3D FAM78A FAM9A FANCD2 FANCE FANCF FANCI FANK1 FAT4 FBL FBXL15 FBXL20 FBXW9 FCGR1A FCRL3 FCRLA FCRLB FGB FGD5 FGF3 FGF8 FIBCD1 FIBIN FIGNL2 FLG2 FLNB FLOT2 FLT1 FLYWCH2 FMO2 FNDC11 FOXB1 FOXB2 FOXD3 FOXE1 FOXF1 FOXO1 FOXP1 FPR3 FRAS1 FREY1 FRMPD2 FST FTMT FUT6 FUT9 FYB1 GAB1 GABBR2 GABPA GABRA4 GABRA6 GABRP GAD2 GADL1 GALNT16 GALNT5 GAPT GAREM2 GARRE1 GART GAS1 GASK1B GATA5 GATAD2B GBA2 GCNT1 GCSAM GDA GDF10 GDF6 GDF7 GDPD4 GDPD5 GFER GFI1 GFOD1 GFRA2 GGTLC1 GHRHR GHSR GID8 GIN1 GINS2 GJA3 GK2 GLB1L3 GLDN GLIPR1L1 GLIS1 GLT1D1 GLT6D1 GLYATL1 GML GMPPA GNA12 GNAO1 GNAT3 GNB3 GNG2 GNG4 GNG7 GNL3 GPATCH2L GPD2 GPHRB GPLD1 GPNMB GPR119 GPR132 GPR31 GPR55 GPR84 GPX1 GRAP2 GREB1 GRIK2 GRIK3 GRIN2A GRIN2C GRIP1 GRM4 GRM7 GRSF1 GRWD1 GTF2E2 GTSF1 GUF1 H1-2 H1-8 H2AZ1 H2BW1 H3-3A H3C10 H3C12 HAAO HACL1 HAGH HBB HBG2 HBM HBS1L HDAC2 HEATR3 HEATR4 HEPHL1 HEPN1 HES3 HES6 HFE HHIP HHIPL1 HMG20A HMGB1 HMGN2 HMX3 HNRNPA2B1 HNRNPH1 HNRNPL HORMAD2 HOXA10 HOXA3 HOXC8 HOXD13 HOXD4 HPCA HPCAL4 HPF1 HPS5 HRH1 HRH3 HS3ST2 HS3ST5 HS3ST6 HSD17B12 HSD17B13 HSD17B3 HSPBAP1 HTR1A HTR1B HTR2A HTR3B HTRA1 ICAM1 ICOS ICOSLG IDE IDO1 IDO2 IFI16 IFI27 IFIT1B IFNA7 IFNG IFNL1 IFT57 IFT74 IFT80 IGF2BP1 IGFBP5 IGFL3 IKZF1 IL12RB2 IL13 IL17F IL18 IL19 IL24 IL36A IL38 IL5RA ILK IMP4 INHBE INIP INMT INTS4 INTS5 INVS IPO9 IQCJ IRAG2 IRAK3 IRX2 IRX6 ISM1 ISOC1 ITGA8 ITGAM ITGAV ITGB7 ITIH6 ITPK1 ITPKA ITPRIPL2 JCAD JMJD7 JMJD8 JPH2 JPH3 JSRP1 KANK3 KBTBD11 KCNA10 KCNA2 KCNAB1 KCNAB3 KCNC4 KCNG1 KCNG3 KCNH6 KCNIP3 KCNJ12 KCNK1 KCNK15 KCNMB2 KCNQ4 KCNU1 KCTD11 KCTD4 KDM2B KDM7A KDSR KEAP1 KHDC1L KIAA0753 KIAA0930 KIAA1614 KIAA1755 KIF17 KIF2B KIR2DL4 KLF13 KLHL29 KLHL35 KLK10 KLRG1 KLRG2 KPNA1 KRT1 KRT14 KRT33A KRT37 KRT38 KRT4 KRT40 KRT71 KRT73 KRT74 KRT75 KRT76 KRT79 KRT81 KRT82 KRT84 KRT85 KRTAP1-5 KRTAP10-12 KRTAP11-1 KRTAP12-4 KRTAP13-2 KRTAP13-4 KRTAP19-4 KRTAP2-4 KRTAP20-1 KRTAP21-1 KRTAP25-1 KRTAP4-2 KRTAP4-5 KRTAP4-7 KRTAP4-9 KRTAP5-11 KRTAP5-7 KRTAP5-9 KRTAP6-2 KRTAP6-3 KRTAP7-1 KRTAP8-1 KRTAP9-3 KXD1 LACRT LAD1 LAIR2 LBP LCK LCP2 LDHA LDLR LDLRAD1 LDLRAD2 LGALS7 LHFPL2 LIAT1 LILRA1 LIME1 LIN28A LIPT2 LMOD1 LOX LPAR4 LRCH3 LRCH4 LRFN1 LRGUK LRIG2 LRIT1 LRP11 LRP4 LRRC47 LRRC49 LRRC69 LRRTM4 LSG1 LSM4 LSP1 LTA LURAP1 LURAP1L LVRN LY6H LY6K LY75 LY86 LY9 LYG2 LYN LYPD3 LYRM9 M6PR MAGEA12 MAGEA8 MAGEC1 MAGEC2 MAGOHB MAP1B MAP1LC3B2 MAP2K4 MAP2K6 MAP6D1 MAP7 MAP7D1 MAPK11 MAPK9 MARCKS MARCO MAS1 MAST3 MAST4 MC1R MCHR1 MDK MEA1 MED13L MED15 MED29 MED6 MEF2C MEGF10 MEIOB MEIS1 MEN1 MESD MESP1 MESP2 METTL21A METTL26 MFF MFHAS1 MFRP MICALL2 MIGA2 MINAR1 MIS12 MIXL1 MKLN1 MKX MLX MMP1 MMP12 MMP26 MMP27 MMP28 MMP3 MNAT1 MNDA MOGAT3 MON2 MORN5 MPC2 MPEG1 MPIG6B MPP2 MPZL2 MRAP2 MRGPRX1 MRNIP MROH9 MRPL13 MRPL16 MRPL42 MRPL46 MRPS11 MRPS27 MRS2 MRTO4 MS4A1 MS4A10 MS4A2 MS4A3 MS4A7 MSANTD4 MTERF3 MTFR1L MTMR14 MTR MTURN MUL1 MUSK MYBBP1A MYBL1 MYBL2 MYC MYCN MYEF2 MYH7 MYH8 MYL6 MYL7 MYLK2 MYO16 MYO1A MYO5B MYOD1 MYOG MYOT MYRF N4BP2L1 NAA11 NAA35 NACAD NADK2 NAE1 NAPRT NAPSA NBAS NBR1 NCALD NCAM2 NCAN NCCRP1 NCKAP1L NCKIPSD NCOA2 NCR2 NDC80 NDUFAF4 NDUFAF7 NEIL2 NELFB NELL1 NEUROG1 NEUROG2 NEUROG3 NFIC NGEF NHEJ1 NIBAN2 NIN NIP7 NIPSNAP2 NKAIN4 NKX3-2 NKX6-2 NLGN2 NLRX1 NME6 NME8 NME9 NMU NMUR2 NOAZFP NOD2 NOTCH1 NOTUM NOXA1 NPAS4 NPBWR1 NPFFR1 NPHS1 NPHS2 NPTX1 NPY NR1H4 NR2E1 NR3C1 NR3C2 NR4A1 NRXN1 NSG1 NSUN4 NTHL1 NTM NTN4 NTRK3 NUGGC NUP37 NWD2 NXNL1 NXPE2 NXPH1 OASL OC90 OCM2 ODAD3 ODC1 ODF1 OGDH OGFOD3 OLFML2A OLIG1 OMA1 ONECUT1 ONECUT3 OOSP2 OPN1LW OPN1SW OPN4 OPN5 OR10C1 OR10G3 OR10J5 OR10K2 OR10Z1 OR13C3 OR1N1 OR2AG1 OR2AG2 OR2C3 OR2J2 OR2T3 OR2T33 OR3A3 OR4C12 OR4D10 OR4F15 OR51B2 OR51E2 OR51G1 OR51I1 OR51I2 OR51L1 OR51M1 OR52E8 OR52H1 OR52J3 OR52K2 OR52R1 OR5A1 OR5A2 OR5AU1 OR5H15 OR5H6 OR5P2 OR5P3 OR6C1 OR6C2 OR6C4 OR6T1 OR8B2 OR8D4 OR8K1 OR8S1 OR9Q1 ORC1 OSGEPL1 OSGIN1 OTUD7A OTX2 OVCH1 OVCH2 P2RX2 P2RX6 P2RX7 PADI6 PAG1 PAGE4 PALLD PALM PAM PANK2 PANX2 PANX3 PAPSS2 PAQR8 PARD3 PARD6A PARP11 PAX2 PBX4 PCCA PCDH10 PCDH15 PCDHB10 PCDHB14 PCDHB15 PCDHB16 PCSK7 PDCD1 PDCD6IP PDCL2 PDE4B PDE9A PDHA2 PDIA4 PDK4 PDPN PELI2 PELP1 PEPD PFAS PFDN6 PFKFB3 PFN1 PGA3 PGA5 PGGHG PGK2 PGLYRP3 PGM3 PGRMC2 PHAF1 PHF19 PHF21B PHLDA2 PHOX2A PHTF2 PHYHIPL PIAS4 PIGC PIGH PIGN PIGZ PIP4K2C PISD PITX2 PKD1L2 PKN1 PLA2G2E PLA2G4E PLAC9 PLCE1 PLCZ1 PLD4 PLEKHF1 PLEKHG4 PLEKHG5 PLEKHG7 PLEKHN1 PLEKHS1 PLIN1 PLK2 PLLP PLP1 PLPP4 PLPPR3 PLSCR4 PMEL PNLIP PNLIPRP1 PNLIPRP2 PNMT PNN PNOC POLD3 POLDIP3 POLE POLG2 POLL POLM POLR1F POLR1H POLR2J POLR2K POMT2 POPDC1 POTED PPA1 PPFIA4 PPIG PPM1M PPP1CC PPP1R14A PPP1R15B PPP1R17 PPP1R2 PPP1R21 PPP1R3G PPP1R42 PPP3R1 PPP4R2 PPY PRAG1 PRDM12 PRDM16 PRDM6 PRDM8 PREB PRF1 PRG2 PRIMA1 PRIMPOL PRKAG2 PRKAG3 PRKCD PRLHR PRLR PRM3 PRNP PROK2 PRR15 PRR20E PRR30 PRRG4 PRRX2 PRSS23 PRSS36 PRSS37 PSD3 PSG3 PSG6 PSG8 PSMB11 PSMC3IP PSMD1 PSMD11 PTF1A PTPN11 PTPN21 PTPN5 PTPN7 PTPRT PTPRU PXDN PXDNL PZP QKI RAB31 RAB3B RAB42 RAB6C RAB8A RABGGTA RABL2A RABL2B RACK1 RAD17 RAD23A RAD52 RAD54L2 RAG1 RALY RAN RAPGEF5 RARB RASD1 RASGRP3 RASL10A RAVER2 RBFA RBFOX2 RBM26 RBM38 RBM4 RBM45 RBM48 RBMS1 RCOR2 REC114 REEP2 REG1A REG3A RET RFC2 RFPL4B RGS19 RGS22 RGS6 RGS7BP RGS8 RHO RIGI RIMBP2 RIMBP3 RIMBP3C RING1 RIPOR1 RIPOR3 RNASE11 RNASE13 RNASEH1 RND1 RNF126 RNF130 RNF152 RNF175 RNF187 RNF2 RNF31 RNF41 RNF5 RNF7 RNFT2 ROBO1 ROBO3 RP1 RP1L1 RPA2 RPE65 RPGRIP1 RPL10L RPL15 RPL35A RPL37 RPL39L RPL3L RPL5 RPP30 RPRM RPS10 RPS3 RPS7 RPTOR RRM1 RRP15 RSBN1 RSL24D1 RSPH3 RSPO2 RSRP1 RTBDN RTEL1 RTL1 RTN4RL1 RTP2 RTP4 RUFY2 RWDD2A RWDD3 RXFP3 RXRG RYR1 S100A10 S100PBP SALL3 SAMD11 SAMD3 SAMD9 SASH3 SCAF8 SCAMP2 SCGB1D1 SCGB2A1 SCGB3A2 SCLY SCML2 SCN11A SCN2A SCN7A SCP2D1 SCRIB SCRN1 SCUBE3 SCYL2 SDHAF2 SDK2 SDR16C5 SDR9C7 SEC22A SEC61A2 SELENOK SEPSECS SERP2 SERPINA11 SERPINA4 SERPINB5 SERTAD4 SERTM1 SEZ6 SFMBT2 SFRP1 SFRP5 SFTA2 SFXN4 SGCG SH2B2 SH3BP5 SH3D19 SH3GLB2 SH3PXD2A SHANK2 SHANK3 SHC4 SHCBP1 SHH SHISA7 SHLD2 SHPRH SHROOM1 SIDT2 SIGLEC1 SIGLEC7 SIGMAR1 SIK3 SIPA1 SIRPG SIRT5 SIVA1 SLAMF6 SLAMF7 SLC12A9 SLC13A5 SLC15A2 SLC15A5 SLC16A14 SLC19A3 SLC22A12 SLC22A15 SLC22A17 SLC22A5 SLC22A6 SLC24A1 SLC25A2 SLC25A22 SLC25A3 SLC25A39 SLC25A42 SLC28A2 SLC2A14 SLC2A2 SLC2A6 SLC30A3 SLC30A4 SLC30A8 SLC34A1 SLC35F4 SLC36A2 SLC36A3 SLC40A1 SLC41A1 SLC47A2 SLC4A1 SLC4A8 SLC5A8 SLC5A9 SLC60A1 SLC6A2 SLC6A20 SLC6A7 SLC75A1 SLC7A6OS SLC9A3 SLCO6A1 SLIT2 SLX4 SMAD2 SMAD3 SMC2 SMIM21 SMURF1 SNTG1 SNX14 SNX19 SORCS3 SOX7 SP140 SP140L SP3 SPACA4 SPANXD SPANXN1 SPATA13 SPATA31A6 SPATA31E1 SPATA31F1 SPATA6 SPATS1 SPEF2 SPG11 SPINK5 SPINK7 SPINT3 SPMIP9 SPN SPOCK2 SPON1 SPON2 SPRR1B SPRR3 SPRY1 SPRY2 SPTSSB SRP54 SRRM3 SRRM4 SRSF7 SSBP2 SSTR4 SSX3 SSX4B SSX7 ST13 STAB2 STAG3 STAP1 STAT6 STIL STING1 STK3 STK38L STRA8 STRIP1 STX3 STYK1 STYXL1 SULF2 SULT1A1 SUOX SUSD4 SUV39H2 SV2C SVBP SVEP1 SWI5 SYMPK SYNDIG1L SYPL2 SYT16 SYT6 TAB2 TAF13 TAF15 TAF1D TAF4 TAF4B TAL1 TAPT1 TARS1 TAS2R16 TAS2R8 TBC1D10C TBC1D12 TBC1D24 TBC1D8 TBK1 TBX20 TC2N TCAIM TCERG1L TCF15 TCHH TCL1B TCN1 TCN2 TECPR1 TECTA TEFM TELO2 TENM2 TENT2 TERF2 TET1 TEX29 TEX9 TFAP4 TFEB TGFBI TGFBR1 TGFBR3 TGIF2LX TH THAP4 THAP9 THBD THPO THTPA THYN1 TIGD1 TIGD2 TIMP4 TIPARP TKTL1 TLE1 TLE4 TLE6 TLR6 TLR9 TLX2 TLX3 TM4SF1 TM6SF1 TMC4 TMEM101 TMEM106A TMEM108 TMEM128 TMEM132D TMEM134 TMEM156 TMEM168 TMEM45A TMEM51 TMEM63B TMEM95 TMPRSS11F TMPRSS13 TNFAIP2 TNFRSF10D TNFRSF11A TNFRSF17 TNNI1 TNNI3K TNPO3 TNS3 TOGARAM2 TOMM40 TOP2B TOPORS TOR1B TOR4A TOX2 TP63 TP73 TPD52L1 TPH1 TPM1 TPM2 TPM3 TPPP2 TPRA1 TPST1 TPX2 TRABD TRAIP TREM2 TRIB2 TRIM43 TRIM65 TRIM69 TRIM71 TRIM9 TRIML2 TRMT2A TRMT61B TRPA1 TRPC4 TRPM1 TRPM2 TRPV4 TSEN15 TSFM TSGA10IP TSLIG1 TSPAN13 TSPAN18 TSPAN19 TTC13 TTC21B TTC9C TTI2 TTLL8 TTLL9 TUBB2B TULP2 TXK TXNDC2 TYMP TYRO3 U2AF1 UBA7 UBAC2 UBASH3B UBD UBE2C UBE2V1 UBE3A UBE3B UBE3D UBQLN3 UBQLNL UBXN10 UBXN4 UCHL1 UFSP2 UGT1A10 UGT1A6 UGT1A8 UNCX UPP1 UQCC4 USF1 USP15 USP18 USP2 USP54 VANGL2 VEGFA VENTX VGF VIPR2 VPS4B VPS50 VRK3 VRTN VSTM2B VSX1 VWC2 VXN WAS WDR19 WDR20 WDR43 WDR74 WDR86 WDR90 WDSUB1 WIPF3 WNT1 WNT5A WNT5B WNT6 WRAP73 WRN XAGE5 XCL1 XCL2 XRN2 YAP1 YIPF2 ZAP70 ZBTB11 ZBTB16 ZBTB7C ZBTB8B ZC3H12B ZC3H6 ZC3H8 ZCCHC14 ZFP64 ZFP69 ZFP82 ZFYVE27 ZG16 ZG16B ZIC5 ZIK1 ZMAT2 ZMYND11 ZNF135 ZNF223 ZNF232 ZNF234 ZNF283 ZNF284 ZNF285 ZNF304 ZNF311 ZNF320 ZNF341 ZNF354A ZNF362 ZNF365 ZNF416 ZNF418 ZNF431 ZNF441 ZNF442 ZNF492 ZNF511 ZNF528 ZNF543 ZNF554 ZNF567 ZNF569 ZNF570 ZNF572 ZNF577 ZNF581 ZNF582 ZNF583 ZNF586 ZNF595 ZNF599 ZNF611 ZNF613 ZNF615 ZNF669 ZNF69 ZNF692 ZNF695 ZNF700 ZNF701 ZNF709 ZNF713 ZNF718 ZNF732 ZNF774 ZNF784 ZNF814 ZNF83 ZNF837 ZNF844 ZNF85 ZNF853 ZNF875 ZNF880 ZNF98 ZPR1 ZSCAN1 ZSCAN18 ZSCAN26 ZSWIM5

Column: mmc16.xlsx-KIRC-Var2
Caption: Table S15. DNA methylation changes of mRNA in the high CPI group across TCGA 33 cancer types, related to Figure 5
Genes (590): ABCG5 ACSBG1 ACTG2 ADAM21 ADGRF3 ADGRF5 ADH7 ADIPOQ AGBL1 AHSG AKR1D1 ALPP AMTN ANGPT1 ANO2 ANP32D ANXA9 AP1S1 AP2A2 APBA2 APLNR APOC3 AQP1 AQP12B ARGFX ARHGAP23 ARHGAP24 ARHGEF15 ARHGEF4 ARSH ASB10 ASCL3 ASGR1 ATP12A ATP1A4 ATP1B4 AUH AWAT2 AZU1 B3GALT1 BDKRB1 BFSP2 BMP7 BPIFA3 BPIFB2 BPIFB6 BRS3 BTNL2 C10orf90 C16orf78 C16orf90 C1orf116 C1orf226 C20orf141 C2orf81 C6orf118 CABS1 CACNA1I CACNA2D4 CACNG5 CAPG CASQ2 CASS4 CAVIN3 CBY2 CCDC33 CCL2 CCL3 CCL4 CD109 CD207 CD244 CD48 CD53 CD5L CD7 CD79B CDCA7 CDH12 CDRT15 CEACAM7 CEACAM8 CECR2 CELA2A CELA3A CETP CFAP107 CFAP61 CHIT1 CLC CLDN14 CLDN15 CLDN16 CLDN17 CLDN5 CLEC11A CLEC2A CLEC4E CMTM5 CNKSR1 CNTN2 COL21A1 CPA2 CPQ CRHBP CRYBA4 CRYGA CRYGB CSAG1 CST9L CYP11A1 CYP2B6 CYP4A11 CYP4F12 CYP4F2 DCAF8L1 DCD DEFA1B DEFB104A DEFB105B DEFB106B DEFB128 DLGAP2 DMRTB1 DNTT DPEP2 DPRX DRAM1 DRP2 DUSP29 DYNAP EDARADD EHBP1L1 EMP1 ENPP6 ENTHD1 EPHX3 EPM2A EPOR EPPIN EPPK1 EPX ERICH4 ERMP1 ETV3L FAM170A FAM178B FAM180A FAM180B FAM216B FAM3D FAM90A10 FAT3 FBP1 FBXW12 FCER2 FCGR1A FCGR3A FCN3 FCRL1 FCRL2 FCRL3 FETUB FFAR3 FGF21 FRG2B GABRR1 GALNT5 GARIN1B GATA1 GATA2 GCC1 GCM1 GCNT7 GDF2 GIMAP7 GK2 GLDN GLIS1 GLP2R GLT6D1 GNB3 GNG2 GNG5 GP1BA GPR119 GPR152 GPR25 GPX6 GRAP2 GRIK5 GRK1 GRM4 GTSF1 GZMB H1-7 H2BW1 H4C3 HABP2 HBB HBG1 HEPACAM HEPN1 HIF3A HLA-DRA HLA-F HMHB1 HMSD HOXB1 HOXD12 HOXD4 HS6ST2 HSBP1L1 HSD17B13 HTR3A HTRA4 ICAM2 IGSF22 IL24 IL25 IL27RA IL32 IL36A IL37 IL38 IL5RA IL7 IQCF2 IRGC ITGB6 ITGBL1 ITIH1 ITLN1 ITLN2 KCNA10 KCNJ1 KCNK16 KCNK18 KCNU1 KHDC1L KIAA1671 KIF2A KIR2DL4 KIR2DS4 KIR3DL1 KIR3DL2 KISS1 KLK2 KLK3 KLK9 KLRD1 KNCN KPLCE KRT14 KRT38 KRT6A KRT71 KRT73 KRT74 KRT76 KRT82 KRTAP1-5 KRTAP10-1 KRTAP10-11 KRTAP10-12 KRTAP11-1 KRTAP12-3 KRTAP13-1 KRTAP13-4 KRTAP19-8 KRTAP20-1 KRTAP4-4 KRTAP4-7 KRTAP4-8 KRTAP4-9 KRTAP5-9 KRTAP6-2 KRTAP9-3 KRTAP9-8 KRTDAP LACRT LAMB4 LAMC2 LCE1A LCE1B LCE2A LCE2B LCE4A LCE5A LCE6A LCN15 LDLRAD1 LEFTY2 LELP1 LGALS4 LGALS9C LIF LIME1 LMAN1L LNX1 LPA LPO LRG1 LRIT1 LRIT2 LYZL2 MAGEB1 MAGEB6 MAGEC2 MAP2K4 MARCO MBD3L1 MBL2 MMEL1 MMP12 MMP3 MNDA MOS MPG MPP7 MRGPRG MRGPRX1 MRGPRX4 MS4A6A MSMB MSMP MSR1 MT3 MUSK MYBPH MYH6 MYO18B MYO3A MYOZ2 MYT1 NAALADL1 NACA2 NAV1 NAV2 NDUFS2 NECTIN4 NEFM NLRP7 NLRP9 NMNAT2 NOD2 NOTCH4 NPBWR2 NPS NPSR1 NR1I3 NUTM2A NYAP2 OBP2A OC90 OGFOD3 OOSP2 OPN1LW OR10A3 OR10C1 OR10G9 OR10P1 OR10S1 OR10V1 OR10Z1 OR11A1 OR11L1 OR2T6 OR2Z1 OR4C46 OR4D1 OR51A2 OR51A7 OR51B2 OR51B5 OR51E1 OR51G1 OR51T1 OR52A1 OR52B2 OR52I2 OR52M1 OR52N1 OR5A1 OR5AN1 OR5K3 OR5P2 OR5P3 OR6A2 OR6B2 OR6F1 OR6K2 OR6K6 OR7D4 OR7G1 OR8D1 OR8D2 OR8D4 OR8H3 OTOA OTOF PADI2 PAGE3 PARVB PATE1 PATE3 PAX4 PCARE PDE6C PGBDF PGK2 PGLYRP3 PIK3C2B PIK3CG PLA1A PLA2G1B PLA2G2A PLAAT2 PLB1 PLEKHG4B PLXNB2 PNLIP PNLIPRP1 POM121L12 PPP3R2 PPP4R3C PPY PRAMEF11 PRAMEF12 PRAMEF2 PRB4 PRG2 PRM1 PROX2 PRRC2B PRSS36 PRSS54 PRSS55 PSG1 PSG3 PSG5 PSG8 PSG9 PSMA8 PSMF1 PTP4A3 PTPRD PZP QNG1 RABGAP1L RAD51D RBM45 RBP3 RCN3 REC114 REG3A RGS8 RHCE RIMBP2 RNASE3 RNASE9 RNF175 RPL10L SACK1C SATB2 SCGB1D1 SCNN1A SEC14L3 SEMA3B SEMG1 SEMG2 SERTM1 SFTPC SFTPD SGCG SH2D1A SH2D1B SHISAL1 SIGLEC10 SIGLEC7 SIGLEC9 SKAP1 SLAMF1 SLAMF9 SLC10A1 SLC10A2 SLC10A6 SLC12A3 SLC22A11 SLC25A38 SLC36A3 SLC41A3 SLC47A2 SLC50A1 SLC5A11 SLC6A7 SLCO2B1 SLFN13 SLN SMR3B SORBS3 SPACA7 SPANXD SPATA13 SPATA19 SPATA31H1 SPDYE4 SPEM2 SPINT3 SPMIP3 SPMIP9 SPRR1B SPRR2A SPRR2B SPRR2E SPRR2G SPRR3 SPRR4 SPTA1 SPTBN2 SPX SSX5 SSX7 STAC3 STAT5A TAFA3 TAS1R2 TBC1D28 TBC1D3 TBC1D3H TCL1B TECTB TERB2 TEX101 TFF2 TFF3 TGIF2LX TGM3 TGM4 TGM6 TKTL1 TM4SF1 TMEM132B TMEM200C TMEM233 TMEM244 TMEM63C TNFRSF11A TNN TNXB TOMM20L TP53TG3B TRAM1 TREH TREML1 TREX2 TRIM10 TRIM15 TRIM43 TRIM43B TRIM75 TRIML1 TSGA13 TSPAN1 TUBA3C TYMS UBL4B UCHL1 UGT1A9 UGT2B11 VAMP2 VAMP5 VAV1 WFDC10B WFDC12 WNT11 XAGE3 XAGE5 YIPF7 ZAP70 ZBTB7C ZC3H12D ZFP92 ZNF107 ZNF185 ZNF19 ZNF280A ZNF385A ZNF683 ZNRF4

Column: mmc16.xlsx-KIRP-Var2
Caption: Table S15. DNA methylation changes of mRNA in the high CPI group across TCGA 33 cancer types, related to Figure 5
Genes (1238): ABCA8 ABCB5 ABCC8 ABCD2 ABO ACAN ACOT2 ACOXL ACP1 ACP7 ACSS2 ACTA1 ACTN3 ADAM11 ADAM12 ADAM23 ADAM33 ADAMTS18 ADAMTS19 ADAMTS20 ADCY10 ADCY4 ADGB ADGRA1 ADGRD2 ADGRF4 ADRA1A ADRA2B ADRB3 AEN AGAP1 AGAP2 AGPAT4 AGRP AGTR1 AHCY AHSA1 AJAP1 AKAP11 AKNA AKT1 AKT3 ALB ALDH3B1 ALDH8A1 ALKAL1 ALMS1 ALOX15B ALX1 ALX4 AMER2 AMER3 ANK1 ANK2 ANKRD30BL ANKRD34C ANO1 ANO4 AP1M2 AP3M2 APCDD1L APOA1 APOB AR ARFGAP1 ARHGAP20 ARHGDIA ARIH2 ARL10 ASB5 ASCL2 ASIC2 ASPA ASPG ASPM ASTN1 ASTN2 ATCAY ATG12 ATG14 ATP13A3 ATP2C2 B3GALT2 B4GALNT2 B4GALT6 BACH2 BAMBI BARHL2 BBIP1 BBS10 BCAP31 BCL6B BDH1 BEGAIN BEX2 BHLHA9 BHLHE23 BHMT BICC1 BOLL BPNT1 BRINP3 BRSK2 BTBD17 C10orf53 C10orf71 C11orf86 C12orf56 C12orf71 C14orf39 C1QL1 C1QL2 C1orf94 C2CD4A C5orf52 C8orf48 CA10 CA4 CA7 CABLES1 CACNA1E CACNG2 CACNG8 CADPS CALB1 CALCA CALN1 CAMK1G CAMLG CAPS2 CARD16 CARF CARTPT CAVIN2 CBFA2T3 CBLN1 CBLN4 CCDC60 CCDC81 CCDC85B CCDC91 CCK CCKAR CCN4 CCNA1 CCNG1 CCNI2 CCNJ CCNP CD47 CDA CDC42EP5 CDH13 CDH19 CDH22 CDH3 CDH7 CDH8 CDIP1 CDK15 CDK18 CDO1 CDX2 CELF3 CELF4 CEMIP CENPV CETN3 CFAP100 CFAP65 CFAP96 CFH CHAT CHDH CHL1 CHODL CHRM2 CHRNA3 CHST2 CHST5 CHST6 CHST8 CIDEA CIMIP1 CLCNKA CLCNKB CLDN6 CLEC18C CLIP4 CLVS2 CMSS1 CNBP CNEP1R1 CNFN CNGA1 CNIH1 CNR1 CNTN4 CNTNAP5 COL10A1 COL14A1 COL15A1 COL16A1 COL24A1 COL2A1 COL5A2 COL6A6 COL9A1 COL9A2 COLEC12 COMMD4 COMP COQ2 COX4I2 CPA1 CPAMD8 CPD CPN2 CPXM1 CPXM2 CPZ CR1 CREBBP CRHR1 CRHR2 CRIP3 CRISP2 CRTAC1 CRYGN CSMD1 CSMD2 CSNK1D CSRNP3 CTSL CUX2 CXCL12 CYB5R2 CYP19A1 CYP20A1 CYP4X1 CYP7A1 CYP7B1 DACH1 DACT2 DBF4B DBX1 DBX2 DCAF1 DCC DCHS2 DCT DCTN1 DDX25 DENND2D DGKI DGKK DGKZ DGLUCY DHX16 DIO3 DISP3 DKK1 DKK3 DLG1 DLX5 DMRT1 DMRT2 DMRTA2 DNAAF11 DNAH11 DNAI7 DNAJA4 DNALI1 DNM3 DOCK2 DPP6 DPYSL4 DPYSL5 DRD1 DSC3 DSCAM DSG2 DTX1 DUOX1 DYDC1 DYDC2 DYNLT5 ECE2 ECRG4 EDN3 EFEMP1 EFS EGFLAM EGFR EIF3F EIF3G EIF3H EIF3I ELAVL2 ELAVL3 ELN ELOF1 EMB EMILIN3 EML1 EN1 ENOSF1 EOMES EPCIP EPHA10 EPHA6 EPHA8 EPM2A EPO ERICH3 ERICH6B ERP27 ESRP2 ESRRG ESX1 ETAA1 ETNK2 EVPLL EVX1 EVX2 EXOC3L2 EXOSC2 EYA2 EYA4 FABP4 FAIM2 FAM107B FAM162B FAM163A FAM169A FAM174B FAM78A FBLN2 FBXO11 FBXO28 FBXO39 FBXO40 FCGR2A FCRLA FERD3L FEZF2 FFAR1 FGF10 FGF19 FGF3 FGF4 FGF9 FGFBP1 FGR FIGLA FILIP1 FLI1 FLRT1 FLT1 FNDC1 FOXA2 FOXB1 FOXC2 FOXE1 FOXF2 FOXG1 FOXL2 FREM3 FRMD4B FRMPD4 FRY FRZB FUBP1 FUT6 FXYD1 FXYD4 FZD10 G6PC1 GABBR2 GABRA1 GABRA2 GABRA4 GABRB2 GABRG1 GABRG2 GALNT15 GALNT17 GALNT7 GALR1 GALR2 GARIN5B GARNL3 GATA2 GATA4 GBX2 GCM2 GDF10 GDF7 GFI1 GGT6 GHSR GJB2 GJD2 GLB1L3 GLRA3 GLS2 GLT1D1 GLT8D2 GLYAT GNAQ GNAS GNG4 GNG8 GOLPH3L GP1BB GPD1 GPER1 GPHN GPR12 GPR139 GPR149 GPR150 GPR19 GPR26 GPR50 GPR6 GPR68 GPR78 GPR88 GPRASP2 GPRC5B GPRC5D GREB1L GREM1 GRHL2 GRIA4 GRIK2 GRIK3 GRIN1 GRIN2A GRIN2B GRIN2C GRINA GRM3 GRM6 GRM7 GRP GSC2 GSDME GSG1L GSX1 GTF2H1 GUCY2C H1-5 H2AC13 H2AC14 H2BC14 H2BC18 H2BC3 H3C11 H3C12 H3C4 H4C13 H4C6 HAND2 HAS1 HAVCR2 HBA2 HBM HCAR1 HCK HCN4 HECW1 HELT HENMT1 HERPUD1 HES3 HES5 HEXIM2 HGF HHEX HHIP HLA-C HMGCS2 HMX2 HMX3 HOATZ HORMAD2 HOXB13 HOXC12 HOXD10 HOXD11 HOXD12 HOXD13 HOXD8 HPCA HPSE2 HRH3 HS3ST2 HS3ST3A1 HS3ST4 HSD17B13 HTR1A HTR1B HTR2C HTR3E HTR4 HTR5A HVCN1 HYAL1 IARS2 IBSP IGF2BP1 IGF2R IGIP IGLON5 IHO1 IKZF3 IL7R IMPA2 IMPACT INA ING4 INHBC INSM1 INTS7 INTS9 IPO8 IQSEC1 IRF4 IRX1 IRX4 ISL1 ISL2 ITGA11 ITGA4 ITGA8 IYD IZUMO1 IZUMO2 JAM2 JPH3 KCNA1 KCNA4 KCNA5 KCNC2 KCNE1 KCNIP1 KCNJ1 KCNK2 KCNQ5 KCNS3 KDM6B KIAA1755 KIF16B KIF19 KIF1A KIF26A KIT KLHL31 KLHL34 KLK12 KLK13 KLK7 KRT222 KRT7 KRTAP10-6 KRTAP17-1 KRTAP2-4 KRTAP21-3 LAGE3 LAMA4 LAMC3 LAMP5 LBX1 LCE3A LCN6 LDHC LDLRAD4 LEAP2 LEF1 LEP LGALS12 LHCGR LHFPL3 LHX5 LHX8 LHX9 LILRA6 LIM2 LIN28A LMAN1L LMX1A LPAR3 LPAR5 LPAR6 LRAT LRIT3 LRRC3 LRRC34 LRRC3B LRRC43 LRRC55 LRRC69 LRRC70 LTAP1 LTBP4 LVRN LY6H LYPD5 MAEA MAEL MAP6 MAPK6 MAPT MAS1L MAST2 MATK MBD5 MCHR1 MCOLN2 MCRIP2 MEGF10 MEI1 MEIOC MEIS3 MEOX1 MEOX2 MFSD2B MFSD6L MGAM MGST1 MIB1 MICAL3 MIXL1 MKX MLPH MOGAT3 MOSMO MOV10 MPST MPV17L MRAP MRPL13 MRPL35 MRPL4 MRPS15 MRPS18C MRPS6 MS4A10 MS4A8 MSS51 MSX1 MT1A MT1E MT1G MT1M MT3 MTMR7 MTNR1B MYBL1 MYCBPAP MYO16 MYOD1 MYOM3 MYPN NAT16 NAV1 NCAM2 NCAN NCSTN NDNF NDUFB3 NDUFB8 NEFM NELL1 NEUROD1 NEUROD2 NEUROD6 NEUROG1 NEUROG3 NEXN NFASC NGF NHERF2 NID2 NINJ2 NIT2 NKAIN4 NKAPL NKX2-2 NKX2-3 NKX2-4 NKX2-5 NKX2-6 NKX2-8 NKX6-2 NLGN4X NLGN4Y NLRC5 NMBR NNMT NODAL NOM1 NOS1AP NOTO NPAS4 NPBWR1 NPHS2 NPPB NPPC NPTX1 NPTX2 NPY2R NR2E1 NR2E3 NRGN NRIP3 NRN1 NTF3 NTSR1 NTSR2 NUDT9 NWD2 NXPH1 NXPH2 OBSCN OLIG2 OLIG3 ONECUT1 ONECUT3 OPCML OPRK1 OPRM1 OPTC OR4K2 OSBP OTOP2 OTOP3 OTOS OTP OTX2 OVOL1 P2RX2 PABPN1L PACRG PADI6 PAMR1 PAQR5 PAX1 PAX3 PAX5 PAX6 PAX7 PAX9 PCDH19 PCDH8 PCDHB15 PCDHB16 PCDHB3 PCDHB6 PCDHGA4 PCNX2 PCP4 PCP4L1 PCSK1 PCSK6 PCSK9 PDE11A PDE1B PDE4B PDE4C PDP1 PDPN PDZRN4 PENK PEX5L PFKFB1 PGAM4 PGLYRP1 PGLYRP2 PGM1 PGR PHACTR3 PHF13 PHF2 PHOX2A PHOX2B PHYHD1 PIGR PIK3R5 PIP4K2A PIP5K1B PITX2 PITX3 PKD2L1 PKHD1L1 PKLR PKN1 PKP1 PLA2G7 PLAAT2 PLAAT5 PLAC8L1 PLCXD3 PLEKHG1 PLEKHG5 PLGLB2 PLPP7 PLPPR1 PLPPR4 PLXNB3 PM20D1 PMP2 PMS2 PNPLA5 POMC POU2F2 POU3F4 POU4F3 PPFIBP1 PPIP5K2 PPP1R14A PPP1R1B PPP1R26 PPP1R36 PPP2R2C PRAC1 PRAC2 PRDM12 PRDM13 PRDM14 PRDM8 PRH1 PRKCA PRKCB PRKG1 PRLHR PRMT8 PROK2 PROKR2 PROZ PRR11 PRR23B PRR29 PRR35 PRRT4 PRRX2 PRSS16 PRSS35 PSAT1 PSD PSTPIP2 PTF1A PTGDR PTGER2 PTGIS PTGR1 PTH1R PTH2 PTH2R PTN PTPRN PTPRN2 PTPRR PUS3 R3HDML RAB12 RAB19 RAB38 RAD21 RALYL RAMP1 RAMP3 RAN RANBP3L RASGRF2 RASL11A RASL11B RAX RAX2 RB1 RBFOX1 RBM20 RBM24 RBM47 RBPMS2 RCN2 RDH10 REEP1 RGMA RGS11 RGS21 RGS22 RHBDD1 RHBDL3 RHCG RHEB RICTOR RIMS4 RIN1 RIPPLY2 RIPPLY3 RNASE7 RNF125 RNPEP ROBO1 ROBO3 ROPN1B RPSA2 RS1 RSPO1 RSPO2 RTP3 RUNX1T1 RUNX3 RXRG RYR1 SACK1F SACS SALL3 SALL4 SAP18 SBK2 SCARA5 SCGB3A1 SCNN1B SCUBE1 SCUBE3 SDCBP2 SDHAF1 SDK2 SDR42E1 SELENOP SEMA3F SERPINE2 SETMAR SEZ6L SFMBT2 SFRP1 SFRP2 SH2D6 SHCBP1L SHF SHISA7 SHISAL2A SHOX2 SHROOM2 SIK1 SIPA1L2 SIT1 SIX3 SIX6 SLC12A5 SLC13A3 SLC13A5 SLC15A2 SLC16A14 SLC17A7 SLC18A2 SLC18A3 SLC1A2 SLC1A7 SLC22A13 SLC22A2 SLC22A7 SLC24A2 SLC24A4 SLC25A34 SLC25A39 SLC27A6 SLC2A14 SLC30A2 SLC32A1 SLC35F5 SLC38A2 SLC47A2 SLC5A1 SLC5A7 SLC60A1 SLC6A11 SLC6A17 SLC6A2 SLC6A3 SLC6A4 SLC6A5 SLC7A10 SLC7A14 SLC7A3 SLC7A9 SLC9A3 SLN SLU7 SMC1B SMCO3 SMIM19 SMIM43 SMOC1 SMU1 SMUG1 SNRPF SNTG1 SNX32 SON SOX1 SOX11 SOX13 SOX14 SOX17 SOX3 SP8 SP9 SPAG6 SPEG SPHKAP SPRTN SPTB SRD5A2 SRPX SRRM4 SRSF7 SST SSTR4 ST13 ST8SIA2 ST8SIA3 ST8SIA4 STAG3 STK24 STON1-GTF2A1L STX1B STXBP3 SULT1C2 SUSD4 SUSD5 SV2C SWI5 SYBU SYCP2L SYNDIG1 SYNPR SYT15 SYT3 SYT5 TAAR1 TAC1 TACR3 TAF2 TAF4 TAF9 TAFA5 TAGLN TAL1 TAS2R10 TAS2R31 TAS2R46 TASL TBC1D1 TBX1 TBX18 TBX20 TBX4 TBX5 TBXT TCEAL2 TCEAL6 TCERG1L TCF15 TCF20 TEDDM1 TEKT3 TEKTL1 TENT5B TEX11 TEX55 TFAP2A TFAP2D TFEC TFR2 THEM4 TIA1 TKTL2 TLX1 TLX2 TLX3 TM6SF1 TMEM100 TMEM108 TMEM121B TMEM132C TMEM132D TMEM17 TMEM179 TMEM182 TMEM196 TMEM215 TMEM250 TMEM35A TMEM65 TMEM74B TMEM82 TMEM86B TMPRSS11B TNFRSF25 TNFRSF8 TNFSF18 TNKS TOX2 TP53AIP1 TP73 TPD52 TPTE TREX1 TRIM36 TRIM44 TRIM71 TRPC6 TRPC7 TRPM1 TRPM3 TSLIG1 TSLP TSPAN19 TSPYL6 TTBK1 TTC14 TTC36 TTI2 TTLL2 TTYH1 TUBAL3 TUBB8 TUG1 TULP2 TWIST1 TWIST2 TXNRD1 U2AF1L4 UCP1 UGT1A9 UNCX USF3 USP33 USP54 UTF1 VAT1L VAX1 VCX VEGFC VENTX VGLL1 VIPR2 VN1R5 VNN2 VSNL1 VSTM2B VSX1 WASF1 WBP1L WDR86 WFIKKN2 WIF1 WNK2 WNT10A WNT16 WNT3 WNT3A WRAP73 XPO7 YY2 ZAR1 ZFP28 ZFP42 ZFP82 ZIC1 ZIC4 ZIC5 ZIK1 ZIM2 ZMAT4 ZMYM6 ZNF106 ZNF107 ZNF132 ZNF135 ZNF148 ZNF197 ZNF208 ZNF223 ZNF229 ZNF232 ZNF266 ZNF281 ZNF285 ZNF287 ZNF300 ZNF334 ZNF354C ZNF433 ZNF454 ZNF470 ZNF471 ZNF485 ZNF492 ZNF501 ZNF502 ZNF506 ZNF544 ZNF560 ZNF562 ZNF569 ZNF570 ZNF577 ZNF578 ZNF582 ZNF586 ZNF667 ZNF681 ZNF69 ZNF709 ZNF737 ZNF749 ZNF77 ZNF773 ZNF777 ZNF814 ZNF844 ZNF853 ZNF875 ZNF879 ZNF90 ZNF91 ZNF98 ZNHIT3 ZRANB1 ZSCAN1 ZSCAN10 ZSCAN18
